Paper: PMC13811374
Gene lists read by software from the paper's tables and supplementary files (Rummagene). Names were converted to human gene symbols, whatever the organism studied; row order is not kept.

Column: MDS-41-3024-s001.docx-2-Unnamed_0; MDS-41-3024-s001.docx-4-Unnamed_0
Genes (5): C2, C3, C4A, C5, TCN1

Column: MDS-41-3024-s001.docx-3-Unnamed_0
Genes (6): C2, C3, C4A, C5, FLNA, TCN1
